Paper: PMC10579699 (part 3 of 4)
Source: Rummagene, which extracts columns of genes from supplementary tables. Genes are given as human symbols even where the study used another organism, and not in the table's order.

Column: JEM_20230707_TableS5.xlsx-T2P-T2P
Genes (1324): SGSM3 TRIM2 NOP14 P4HA2 PLA2G4A IL13RA1 MARVELD2 AQP5 NFIA TMPRSS2 FNBP1L HSPB1 CUL7 BACE1 NCKAP1 RYK GALE MYLK ITGA2 GSTA5 LIPE NENF EPCAM EPS8L2 SLPI SECISBP2L BCAT2 OSBPL10 SRD5A3 SSX2IP CDK10 PLA2G1B CCN2 SIPA1L3 PRPSAP1 FAAH2 DHRS3 RBM47 BMPR1A S100P IL17RC PPIC EPHB3 SHROOM3 STAP2 PET117 SVIP STBD1 RDH14 TJP1 CANT1 CKMT1A ENTPD3 CNOT12 SPTBN1 TAFA2 IRX5 CEBPD STEAP4 SLC39A8 CLTB ARSJ SYPL1 ARHGEF19 SYTL1 TMEM9 NCMAP AQP3 CSAD DPCD MRPL14 CREB3L1 PICK1 AK3 SLC13A2 PTER ESRP2 CDCP1 F2RL1 ZFAND1 ZSCAN21 RAB3D GGACT TMEM39A PTPN21 GCNT2 NOAZFP NEO1 LDLR AFDN PLA2G4C BOLA1 CXCL17 ZNF512B CD320 ARFGEF3 ELOVL1 SPIRE1 F11R ALDH7A1 SEMA3B LTF CAB39L EHHADH FDPS PGS1 PRSS41 TMEM116 CDC42EP4 PALS1 TMEM79 SACM1L TMCO6 SYBU FLRT3 MYRF ABCB6 RAB11FIP2 DGCR2 MDK CXADR MOB3B MYBPC2 ELMO3 TJP2 MAOA GRB10 CDS1 CLDN2 CD164L2 RNF145 TMEM25 SNX25 AIFM2 NDNF DOC2B MYO9A LAMP3 SMAD1 TTC38 TOR1AIP2 MAP3K6 CCDC149 DDT ZFP36L1 TLCD1 NUPR1 DLC1 TANC1 COLEC12 CADPS2 PRSS8 ENPP5 PRDX2 VILL EXPH5 SLC2A13 HMOX1 EGFR SFN NET1 MCUR1 FRY KIRREL1 MAST4 FKBP4 AMOTL2 CDK14 CILK1 PTGFRN CHL1 TMEM163 NDN EMID1 BCL2L2 BATF2 S100A9 PEX1 SH3YL1 STAM SCP2 HMGN3 SELENBP1 IMPA2 ARMCX1 AREG LCORL ANKRD37 PON2 ATN1 A4GALT ZNF219 POLI WDR6 FGFR3 FRK MANBAL TMEM245 CACNB3 ETV4 ERRFI1 FADS2 MBIP PAPSS2 PDLIM1 BIK GAS6 EPB41L5 AKR1C1 TSC22D1 PLEKHA5 IGF2BP2 KIF3A PLA2G12A DAAM2 VWA2 PTOV1 LRRCC1 MYO5B PRKAB1 IRS1 CNPY2 LAMB2 IL1R1 RHOBTB3 CAMSAP3 KIF13A DIXDC1 MYH14 TXNDC17 SLFN13 SLC44A1 DDR1 EHD2 CDH1 SFXN2 TNFRSF12A CCDC141 CHMP4C TMEM150A PARVA LRP11 MAGI3 RAI14 PPP1R1B PKP3 NIM1K SLC48A1 PTPRF CRLF1 PLEKHH3 LAMC2 CPOX MOCOS PTPN3 RRP9 BOD1 CEP162 PRRC1 DCDC2 CFH RRAS CDKN2B ACVR1B RIN2 RASGRF2 PHLDA2 REPS2 PRAF2 CCDC186 TCN2 WTIP BAIAP2 PIP5K1B GRHL2 HSPB8 ST3GAL4 ADGRG6 MYO1B HPN NPC2 RNF180 ARHGAP5 MON1A AKT1S1 FADS3 MGST1 CSRP1 ADGRL2 DAG1 ZC3H14 PPP1R12B TFPI MAL2 IRX1 WWC2 EML5 CDC42BPA KLC4 NECTIN2 NFE2L3 ESRP1 RAB11FIP3 TMEM164 DCBLD1 EDN1 GATA6 CUX1 AMT MTUS1 BEX4 RALGAPA2 CGNL1 CFB SHROOM4 ANXA3 LMO7 NDST1 DNAJB4 TMEM62 TBC1D8B RNASE4 CES1 TP53INP2 SCEL SFTA2 CLDN10 PTPRK FBXO21 ATL2 BCAT1 POR LIFR GALNT3 BCR PLA1A NKX2-1 POLR1C TRIB1 PIGM ALDH5A1 IRAK1BP1 ARHGAP21 TMEM54 SPINT1 RNPC3 PHACTR2 HMGCS1 MRAP2 DPYSL4 AQP1 LDAF1 ZNF507 ELF3 RAPGEF5 IL6ST SERINC5 CGN MACROD1 ATP1B1 OCEL1 MYO1D APOD SLC22A31 DMKN EFEMP1 BAMBI TNS2 ACAD10 ST14 ETV1 ZNF322 MYC RSAD2 KAT8 YBX3 GJA1 SLC12A2 DHCR24 ARHGEF28 FXYD3 GALM SHANK2 EPHX1 ALCAM AQP4 ST3GAL5 TLR3 EPHX2 RASSF6 NOP16 TMTC3 ITPR3 RHBDD3 QSOX1 BICDL2 CDC50B RORC TNFRSF11A PPP1R10 FASN FADS1 HOPX PIGP TKT TNFAIP1 POP7 ABHD2 ENPP4 PDZK1IP1 DEFB1 PLA2G3 TLE2 SAT1 SELENOI TANC2 GFPT1 ZNRF3 VASN RAB13 TST CST6 COL4A6 LIMCH1 VARS2 TRAF4 ERBB3 PTPN13 IFT74 SPIDR PRKCZ TMEM139 LRCH2 MFAP3L AGER CMTM8 CA11 MAGI1 MAP1LC3A LARGE1 CLIC3 DHX32 SOWAHC PHKA1 SH3D19 TTI2 AIG1 CABLES1 HECTD2 CADM1 CAV2 MPZL2 CA12 PDIA5 SH2D4A MVK SDC1 IL20RA EFNA1 SFTPB CTNND1 ABHD11 OLFML2B KANK3 OTUD7B GALNT5 HLTF KIAA1191 RPRD1A GSTA3 RBMS3 KIF21A GNA11 SNAPC1 GSR IRF6 SLC16A1 PDZD2 SLC50A1 CASK ACVR2A TFCP2L1 KCTD21 FILIP1L ATP9A DYNC1LI2 USP13 SH3PXD2A PEX3 CALCOCO1 AKTIP MAP3K13 TBC1D2 HHIP SLC4A2 CCNJ TSTD1 PEAK1 EPB41L1 NHSL1 HBEGF BMP1 DCBLD2 DTNB TMEM125 NPR1 SLC25A29 PIGR ELAPOR2 FCGRT WARS1 YES1 PIK3R2 CDON PDGFA LAPTM4A HNF1B COL8A1 FGFR2 ADCY6 CRB3 GRAMD1C MYO5C AGR3 CMBL PPL SLC6A14 ST6GALNAC6 CDCA7L CLDN4 CERS2 NIBAN2 GNAI1 STK32A FOXP4 SLC44A4 MMP7 PTK2 PCDH20 MAP4K3 GAB1 UNC5CL TULP3 SYNPO WWC1 PRSS23 TMEM38B FZD8 PRKCQ SNTB1 APP NR2F2 TMEFF1 PRKCI KLF5 ASPH TCAF1 PKP2 GPC4 SBSPON MAPK13 LZTFL1 ARHGEF38 TMT1A ZNF664 GPRC5C PSKH1 WFDC2 PHLDB1 PCDH1 MGAT4B CTNNAL1 IDI1 PTPRG IL11RA CLCC1 ARHGAP29 KRT7 ICAM1 PTPN14 SCTR BMAL2 SPRY1 SLC35F2 NEDD4L ST6GAL1 MCU SPRED1 CASP6 EPAS1 BBS4 CDC42BPG KCNK1 ICAM4 TSPAN15 MYL6B ADGRA3 ZDHHC13 NBL1 UTRN PIP DACT2 VLDLR ODF2L NEIL1 FILIP1 STXBP1 P2RY2 CRIM1 ZKSCAN1 GPHN BEAN1 EXOSC7 ABCA3 COL4A5 ASAH1 TMEM42 SEPTIN10 RCN1 BRD8 CRIP2 KITLG ABL2 EPHA1 P3H2 ZNF579 ECHDC3 KRT15 SYNE2 CYTH2 ATP8A1 C5 ACSF2 BTC GIPC1 ST7 PERP CP MYOF MET GPRC5A TPM1 PPP1R37 NTN4 FHOD1 PGC HSBP1L1 ADGRF5 MECOM VCL DLG5 PATJ PRRG2 HK2 STARD10 NHSL3 USP54 BAD DPYSL3 NEBL ZBTB16 ANKRD29 AVL9 ME1 NIPSNAP1 C1R SMAGP ST3GAL1 SLC1A1 PPP1R13L PLXNB1 SPHKAP ARPC1A SMAD9 SLC28A3 SLC41A2 CAVIN1 NAA38 FLRT2 SMIM22 SLC11A2 PATZ1 TACC2 CLIC5 PRDX5 PCED1A C1GALT1 NRP1 ATP13A4 SHB CAPN2 AKAP1 KLHL7 IRX2 TDRP ID4 EVA1C PALLD PMM1 SERPINA1 KIAA0408 BEX3 NT5E PARM1 TMTC4 IFT80 EPB41L4A TTC39A ETV5 GJB1 SYNJ2 USP53 LTBP3 ENC1 AHCYL2 IFT57 B3GNT8 TRIP10 RAB27B RAI1 GASK1B PLXNB2 RAB3IP BMP5 SLC35F5 KIAA0319L ACAD11 LAMA5 BOK PC HOOK1 CCNJL TCEAL9 ID1 FOS ORMDL3 IGFBP3 RASSF7 RAC3 ARHGAP32 CELSR1 PCBD1 PLPP3 SLC35A1 UBTD1 LRATD2 HSPG2 RAB17 ENDOD1 DSG2 ISCA2 SEC14L2 RABGAP1L PLOD2 EFNB1 MTARC2 CTTN BNIP3 DHCR7 NME7 GRB7 TMEM254 ARMC6 DRAM1 STEAP2 FAM20A MUC1 PLA2G4B UBFD1 LDOC1 EI24 SCD CMTM4 SPRYD7 FAM114A1 FOXP2 UNC13B RRAD HLF ANKRD46 SGMS2 IFT43 CHKA PLS3 MSANTD3 KIF26B BACE2 SH3RF1 SEMA3C SPARC ALDH4A1 MORC4 LPP DNTTIP1 DEPTOR PKD2 RHBDF1 OSMR GRAMD2A DIO1 PIPOX SLC22A3 UFSP2 ETFB AGL LAMA3 WWC3 HP ZNF385B TMEM97 TMEM243 RASSF9 RBFOX2 DOK4 CPT2 TBC1D16 BMP4 KDELR2 ERLIN1 HLCS IRX3 BPGM MYO1C CEACAM6 PER2 ARMCX3 BAG3 STARD13 LCN2 MMP28 SACK1E VCF2 CTSH EFEMP2 BCAR1 TCEAL4 SWT1 BCL2L14 PPME1 LMO3 NECTIN3 YAP1 SH3BP4 SLC39A7 FAXDC2 CD2AP CNKSR1 FABP5 DSTN ACACA KRT8 UGDH EBPL VWA5A CCN1 ALDH6A1 SERPINE2 IGF1R SORBS2 KRT19 FAM174A SERINC2 HMBS CHMP5 PGAP6 ACKR4 LNX1 PWWP2B SLC25A25 SHISA2 S100A14 SACK1H SREBF2 PDE1B EPS8L1 NHERF2 PLCH1 STK3 TMEM213 MFSD2A EGR1 SPR TWSG1 CLU TAX1BP3 PARD3 MAP9 PAWR LPCAT1 CCND1 PRR15L SEC63 PAM LGI3 FER BCKDHB FOXA2 AOX1 WNT3 PTMS CLDN3 GOLPH3L ACSL3 GOLM1 FHDC1 AASS IGSF3 BCAM LNX2 SPRED2 ATP11A SERPINA3 PARD3B TENT5A TRIM24 COL4A4 KIFC3 ARC GALNT12 ANGPTL4 UNC119B FAM135A FLNB DDAH1 GGCX ZNF362 FBXW4 PTGR3 UCN3 ABCD3 CTNNA1 HSDL2 COL4A3 HBB TSPAN13 SFTPD CASKIN2 SEMA3F PTPRU GJB3 LZTS2 CISH ACSL4 SLC39A4 PLK2 SERPING1 CISD1 RETREG1 ALAD DNMBP SLC16A5 BOC SPATA6 EMC2 TGFB2 MOB1B SAC3D1 GPAM TPD52 ZHX3 MALL RRBP1 DENND2B FKTN KCNJ2 CPNE8 COBLL1 KIAA1217 CFTR RCAN2 CAT CLDN7 RAB25 MMAB MMP15 CRACDL EGFL7 CTDSPL KIF1C ANKRD50 DBNDD2 HAS3 ZBTB20 CD36 ZDHHC9 SLC46A2 CAPS RHOD KANK2 EPDR1 IL33 MORF4L2 MARVELD3 FARP1 CLDN18 TACSTD2 POMGNT1 ABI2 PPDPF ZDHHC2 MPP3 HERC6 DUSP6 MPPE1 SOX4 TIMP3 UQCC5 THEM6 WWTR1 NFIC APBB2 TEAD1 NFIB CLNK ICA1 RAB34 ECE1 BET1 MST1R VAV2 CKAP4 TNS1 FKBP11 ITGA3 S100A16 FOXA1 ASNS WIZ RTN1 CEP85 DOLK TGDS VEPH1 CDH3 IER5L LRRK2 HIBCH EMP2 CA8 SDC4 PTK7 TLE5 TUSC3 GSS SNX30 NR3C2 SMAD5 VTCN1 MYL9 FERMT2 AGRN PTPRM ZNF503 SYT15 ADIRF EPN2 ARHGEF12 NAV2 EVA1A BRPF3 LRP6 PBX1 CDK2AP1 SOX9 CDC42EP1 ISOC1 POP5 HEBP2 LIMA1 GRAMD2B ATF3 LSS C1RL NPNT AADAT MTHFR PLPP2 MUC20 SERPINH1 MPST BAZ2B ACAA2 TRPM6 GAREM1 NME4 PIAS3 ZNF395 SMARCA1 MME JAG1 HES1 CETN3 TXNDC5 MYO6 EFNA5 BSPRY SSH3 TIGD2 ITGB8 TMC4 TMEM205 KDM5B DUSP3 RNF43 THSD4 CD9 SMURF1 DLG3 SPP2 HOOK2 ECHDC2 FZD6 TMEM63B KCNJ15 GPC1 ARV1 MAGED1 AGR2 LOXL2 ANK3 F3 CCDC92 MACC1 ZFYVE9 TTN HOMEZ IFT81 C3 AGPAT2 CARMIL1 SERPINB6 MBNL2 ZNF462 MSMO1 STX12 RBPMS TRPM4 ITGB6 ZNF711 CTNNB1 SLC27A3 PEBP4 PFKFB2 NUDT12 SLAIN1 AGAP3 CEP70 ENOSF1 MLPH EHF DOCK1 IFT22 ALS2 SPRY2 BPHL SMYD4 WLS ALDH3B1 FAM234A TFDP2 TPD52L1 CD151 MYO10 BLVRB P4HTM RILPL1 SGCB TMEM87A SEL1L3 IGFL3 SREBF1 HFE PTGR2 TSEN34 RBMS2 BMP3 PCGF3 FAM13A MORC2 GSE1 LSR CNN3 ACSS2 PON3 SSR3 ACVR1 ANG PPP1R26 INSR CYSTM1 ENTREP1 PPP2R5A GSTA4 FGD6 YIPF2 PNKD OCLN NOXA1 MCCC1 UBD RAP1GAP ST3GAL6 DAGLB GRTP1 S100A13 TLCD4 VEZT DPP4 MCCC2 ACSS3 MRTFB COBL SLC15A2 SFTPC ROS1 JUN FAT1 TOM1L1 ZNF608 MTCH1 HAL MSRB1 ARHGAP35 GNG12 KLHL8 WASL RNF128 SLC16A2 KRT18 GPD1L TNK1 PPP1R14C RTKN2 RASEF OAT LRFN4 TRAF3IP2 TCF7L2 NAT14 DNAJB1 DCXR ASAP2 ARHGEF5 ZMYND8 HID1 TINAGL1 SUN1 EXT1 TM7SF2 FYCO1 ENAH STON2 ATP8B1 MNAT1 FAN1 GTF2I CACNA2D1 MIGA2 ANKS6 ARHGEF17 KAT2A NBEAL1 OVOL2 LLGL2 ARHGAP44 ARHGEF26 PARD6B EXTL2 LIMK2 CRYZ ERBB2 KRTCAP3 PLXNA2 TRIP6 CTTNBP2NL DCN ZNF827 SLC40A1 PER3 RASD1 SLC44A3 NFIX SCNN1A DAB2IP HYAL2 FMO2 JUP BTG3 CLDN23 RBL2 SOCS2 TSPAN12 EPHA2 LTBR ICMT TSPAN1 SLC34A2 SLC4A4 C1S RMDN2 LAMC1 MICAL2 OXR1 PPP2R3A ITGB4 SPINT2 BCL9 CD55 RASSF8 BAIAP2L1 MAP7 SLC22A23 ROGDI TMEM98 SGPP2 NR2F6 ALDH2 OAZ2 MED14 PPP1R9A ADAM15 CAPN5 SH2D3A GSTM5

Column: JEM_20230707_TableS5.xlsx-T_NK-T_NK
Genes (488): CTCF CENPF CDC42SE2 SKAP1 F2R FYB1 JADE1 MFSD6 HDAC7 CARD11 TMEM156 STK39 ZNF184 CD69 SMC5 ATP8B2 PMEPA1 IRF4 LTB RNF113A RABGAP1L FAM53B CLIC5 SACS PCED1B FLOT2 CEMIP2 GATA3 GALM UBASH3A IL27RA CD3E CDK5RAP2 TMEM123 KAT6B CEP250 HDAC1 ATM HMGB2 ICOS GPR68 ANP32E POM121C LDLRAD4 GZMB RIPOR2 ENO2 GZMH CCDC88C CD226 IL2RG PHF12 FYN SETD1B CCDC69 HOPX DUSP5 DDX6 RGS16 CNN2 TUBA4A SYTL1 CTLA4 RAPGEF6 CST7 BRD9 DENND2D ARHGEF1 SNRK PSD4 IL7R TRIM39 PITPNM1 PTPN7 GNG2 SCML4 EML3 DAPK2 IKZF1 ATP2A3 FAM107B KMT2A TMEM263 SMC3 ARHGAP9 S100A4 ZEB1 SFMBT2 LIME1 CHMP7 RBM38 AGAP2 MLLT6 ZBP1 REV3L TCF7 RGS14 STAT5B APOBEC3H THUMPD1 TENT5C SIRAL2 BUB3 ACAP1 ANKZF1 SMAD7 PIP4K2A NOP56 IKZF3 ID2 RPS24 S1PR1 CXCR3 MCM6 ZC3H4 CTSW SAMSN1 SLBP HIVEP2 KLF12 LRBA CD6 SYTL2 TLE5 LY6E PCNA GZMK ITPR3 TGFB1 BCAT1 RGS3 MOB2 ZNF292 TGFBR3 FLT3LG RUNX2 RPL35A LRRC8C SMC4 PPP2R5C INPP4B CD52 SRPK2 RASSF1 SRPK1 DBF4 RASGRP1 SYNE1 MPP7 BICDL1 NFATC2 NSD3 NEK7 EFCC1 THEMIS PRKD2 CCSAP GRAP2 MGAT5 EOMES GPR171 CCR6 CLEC2D HERC1 FCMR CAMK4 VRK1 RASA2 PVRIG MKI67 CASP8AP2 HIVEP1 ABLIM1 LRIG1 CHD7 NKG7 CD28 SPOCK2 CD3D BLTP1 RPS12 TIGIT SENP7 ZNF217 RNF157 INTS6L PAG1 NCBP3 PIK3CD SUN2 TRAF1 MYO1G PPP4R3A OXCT1 CENPK RASAL3 ADAM23 PIK3R1 CD247 STK17A DPP4 ITK CYLD ARPC5L PDE4D SPN ORAI1 SSBP4 TAF1 HAUS6 SAMD9 ICAM3 PACS1 SPINK2 CSF1 LPIN1 GABPB1 TBC1D10C PPP3CC IFFO2 SETD2 HPSE FOXO1 OPTN BCL2 YAF2 SH3KBP1 RAC2 ERN1 KANSL1 BCL11B TOMM7 TBX21 PRKCQ KCNA3 NFATC3 NLRC5 PDLIM2 LBH ATP2B4 SMAD3 BATF DUSP10 GPR18 TCOF1 CSNK1G2 ARRDC2 CD3G TC2N RANBP6 IL18R1 TMC8 TNIK NBEAL2 KIAA0040 KIF2A FLNA ITGA1 RFX7 SEPTIN9 SYNRG DUSP4 KAT6A IFITM1 TSPAN32 FMNL1 AKNA TMC6 MALT1 CDC14A NR2C2 CDK17 TRMT10C RBL2 ANKRD44 ARL3 LSP1 LIMD2 CD96 KLRB1 ELK4 LSM14A RAB37 ATP10A ZBTB38 SIGIRR TSPOAP1 FBXO33 SH2D2A TMEM71 ITGA4 TMEM181 GIMAP7 KAT2B ABTB3 FGD3 IL2RB MARK2 SIT1 CASP8 PTGER4 PITPNC1 AKAP5 CYFIP2 PDE7A ATP11B PRRC2B SLA KIAA1671 MLLT3 PTPN4 DPEP2 RUNX3 SEMA4D SYTL3 SLA2 RASGRP2 ZBTB11 RNF167 CXCR4 UTRN MSI2 TOB1 KMT2E SEPTIN1 ARAP2 SBF1 CDKN2AIP TASOR GMCL1 DDT DDX39A STAT4 CCR5 ZDHHC18 TERF2IP KIF20B ADSS2 N4BP1 PLCG1 CFAP92 RORA RPS17 RPS15A PGGHG TBCC LBR PYHIN1 ACOT7 ATF7IP GRK5 ADAM19 GNLY TNFAIP8 NUP210 SLCO3A1 DGKZ CARHSP1 TRIB2 KANSL2 CNOT6L ADSL DNAJC1 PTPN22 ETS1 ARHGAP45 TTC39C CHD3 TPST2 CD5 ITGAL NSD2 SLC2A3 EED HCST MPRIP SUZ12 SATB1 FURIN RHOF SLC2A4RG MBP PSTPIP1 SLAMF1 LAT ERAP2 SASH3 FBXO34 SEPTIN6 TLK1 HECA STK26 S1PR4 HNRNPLL CDC25B SLFN5 ARHGEF3 SPSB3 SLC38A1 GLCCI1 CD38 MCOLN2 NUP50 CD27 CD8A ITM2A SPATA13 ANKRD13C KIF21B SORL1 HEG1 TMPO SYT11 XYLT1 ATAD2 RPA3 USP1 GIMAP6 TAGAP ISG20 ZC3HAV1 ANKRD11 ZDBF2 ADD3 CYTIP MAF FGFR1OP2 APOBEC3C CPD HEBP2 PBXIP1 TRERF1 PRKCH DNMT3A ATXN7 HELZ2 ITGB7 CBLB RGS9 PSIP1 ANXA6 GPR174 PRF1 RAB35 RESF1 STMN3 P2RY10 MSL2 EPC1 MADD RAB27A JAKMIP1 TSEN54 DGKA TFDP1 CCND2 TNF TRAF3IP3 ZBTB35 GPRIN3 TCF20 SYNE2 SH2D1A ECE1 TNFRSF25 SS18L2 PHF19 TESC EGLN3 PARP8 CD2 DUSP16 LMNB1 EVL RSBN1 NHERF1 WRNIP1 EEIG1 BIRC3 FAS PTPRCAP HIP1R TRAPPC10 GZMA TXLNG ARID4B DENND1C GIMAP8

Column: JEM_20230707_TableS5.xlsx-cDC-cDC
Genes (495): VAC14 INPP5F ZNF711 ADGRL2 FARP2 DST ANKRD9 PDP1 GABARAPL2 SPECC1 PIK3CB ZCCHC24 ARHGAP31 MAFF GXYLT1 GPR155 RFTN1 ST7 SLC25A33 ZUP1 GTF2F2 HIPK2 PPA1 SERPINB9 IRF8 REPS2 CLEC9A SRI THEMIS2 ACAT1 BID CIITA SLC9A7 OTUD1 REPIN1 INSR CDCA7L KCNK6 DNASE1L3 NCK2 CTTNBP2NL ADAMTSL4 LAG3 BCL6 PLCB2 STX18 SLCO5A1 VDAC2 LY86 CD33 PRCP FAM135A YIF1B STX3 VAMP8 MMP25 PTPRE VOPP1 SNX3 TRIO KHK PARM1 DHRS9 DDT RGS10 GADD45B MAGI3 BPGM DENND5A KLF7 TRERF1 CD59 ZBTB46 KLHL5 BCL2L14 ICAM4 CARM1 RGS18 FBXO27 SRGAP2 DOCK8 GNA15 METRNL AMMECR1L MARCHF1 MIDEAS TTC39C LSR ANPEP MRM2 PAK1 KDM2B RAB7B HSH2D CHMP1B CLIC2 ETV6 MAP2K1 NET1 ZNF362 SSBP3 DENND1B ITPRIPL1 ARHGAP5 PIM3 LPCAT2 CD80 ICOSLG IREB2 ASAP2 CD200R1 SLC9A9 PHACTR1 OXSR1 NAV1 SELENOI CSF2RB IFI30 LONRF1 PPT1 KLF5 PAFAH1B3 SMO TRIP10 MED13 SYNGR2 TAMALIN LY75 LACC1 CCDC88A SH2B3 ZBTB18 CFP FLT3 ZNF124 ZNF516 ATG3 PLEKHO1 IL18BP ACTN1 ZDHHC24 SLC24A4 ATP2B1 MRTFA ATP1B1 PPM1M TACSTD2 MYO9A CBFA2T3 MIS18BP1 SHROOM3 LPAR5 PPM1J PXDC1 CXCR3 GSN NAMPT SRPK1 BCL2A1 BCL11A NEMP1 BTLA HMGN3 TMEM50B CLCN4 ZNF366 SNRNP200 SPINT2 YTHDC2 RGS12 F11R JAML ST3GAL5 SEMA4A WDR44 SRC EGR3 EPB41L3 SLAMF8 IDS CDH20 SHTN1 BTBD3 VPS13C SIRAL1 LSP1 PAWR PHF6 RNF144B SULF2 CADM1 ADA2 RAB32 IGSF8 PEA15 PRKAR2B TTYH2 GPAM LUZP1 PHLDA1 FGD2 LMBR1 SLC12A9 SERAC1 MXD1 MPEG1 DPYSL2 LRRC1 WARS1 ADAM8 FES BACH1 P2RY1 SINHCAF CACNB4 ZBED8L CUX1 FMNL2 RELB MRPL21 STXBP6 TBL1X PLEKHA5 ZMIZ1 NUAK2 RUBCNL CCND1 MICAL1 KLHL6 KLHL25 TJP2 NMRK1 RAB5A NCAPH SERPINF1 KIAA1958 DBNL UBL7 LIMCH1 NCKAP5 BCKDK SORD KLF4 TBC1D4 PPM1G TANC2 CDKN1A DBN1 CCDC6 NEURL1B CLNK NXT2 RAB8B RRAD CARD11 KIF16B CALHM6 TLR3 CALCRL CA9 UPF2 EGLN3 SNX9 DUSP4 BIRC3 TOR3A LMO4 SCML1 MAPK9 ST8SIA4 CCNG2 SLC25A43 TNNI2 CAMK2D CD40 ITGAX SLC46A3 PPIF DSE CSRNP2 RAB29 IL6R APOBR GLTP TUBA1A MAP2K6 ASAP1 LANCL2 RGS1 PAK3 TRANK1 TMOD1 FBXO10 EPB41L2 ZNF789 BATF3 MBD4 GRAMD4 LPP CDK2AP1 FRMD4A NPM3 LRRK2 AP1G2 LAP3 SERTAD3 SEMA7A OLA1 WWC2 RUFY3 DUSP2 ALCAM PKIB MTSS1 DAPP1 PRKRA TM6SF1 BASP1 MICAL2 PTPN2 USP12 FLNB PLAC8 VMO1 NABP1 EVI2B ANK3 KCNIP3 CDH1 PTMS GADD45A XCR1 TNFRSF11A RAB11FIP4 TTC3 NIBAN1 RALA P2RY14 SPAG9 ATAD2B MYO6 NGLY1 NOL4L BICD2 FGD6 ECE1 MFSD2A RAB31 ZFHX3 THOC7 RHOC CSRP1 HDAC9 SNX22 EEIG2 NT5M VRK2 MARCKSL1 RMDN1 MNDA TSPAN33 ARHGAP22 RASGRP3 NEURL3 P2RY6 INF2 SLC66A1 CD226 GAR1 GBE1 CNOT1 FKBP1B CXCL16 NSMF NR4A1 GCA FCHSD2 PALS1 NSMAF HTR7 MAP4K3 TRAF1 ASB2 GRK3 NAAA CCSER1 CD86 CNN2 CHAF1A CENPV PLPP1 DPY19L1 FGL2 NECTIN2 CYRIA IFNLR1 FNIP2 ZNF296 GRINA IDO1 SCARB1 GNB4 GPR183 AMZ2 BAG3 SELPLG GAS6 GPR31 SLC25A17 ADGRL1 KIAA0930 MYCL SNX11 DUSP1 FAM149A TAPBPL ENPP1 NUDCD1 GPR132 BAIAP2 ZDHHC13 CST3 RAB30 UBE2Q2 TXN SPRYD7 HCK PTK2 MYD88 SNX8 NUDT8 SLAMF7 EDEM1 ID2 NLRP3 PLEK CPVL AGPAT1 ZNF165 HINT3 ADSS2 WDFY4 FCRL6 ZBTB10 KIFC1 GPAT3 DENND4A CXCL9 PLCD1 CBX6 SCARF1 GPHN TMEM229B TLR10 CD83 CEP170 NAGA TBC1D8 ARL5B SLC16A1 IMPA2 MAP3K14 HMGA1 HAVCR2 ZYX PPM1E NUB1 GCSAM SANBR NR4A3 UVRAG CBL TRIB1 ZEB1 CSGALNACT1 ADAM19 UCP2 AREG SCCPDH GPR157 ETV3 LRRK1 YBX3 PLBD1 CPNE3 AFDN SPOPL RAMP1 PHLDA3 PIKFYVE ACSS2 CAMP CRYBG3 EXOC4 SQLE

Column: JEM_20230707_TableS5.xlsx-pDC-pDC
Genes (584): CDKN1A ARF4 WDFY4 UBE2E1 TM9SF2 ABHD13 ERCC6L2 STK11IP ELOVL7 ENO2 KITLG PLAUR NXT2 BANK1 NSUN2 SH2B3 MAP1A TCF4 EXOC6 PTRHD1 PRKRA ZBTB10 IFIT2 MTMR9 STK38L MSL2 GPR65 ARHGAP5 SIGLEC12 FUOM PDIA5 SLC16A6 SELPLG BTBD3 BICD2 RNF122 PHACTR1 ZBED8L KLHL6 PXDC1 KHK MAP3K11 THOP1 CHST12 CEP43 BORCS7 RB1 PTP4A1 SMIM3 SDC4 CCR3 TTC39C BCAT1 MCC GFRA1 AZIN1 NARF APMAP AFF3 CXCR4 SNX9 DOCK10 TSPAN13 HSH2D SND1 SSX2IP CNTROB SOX4 PRXL2A SIRAL1 PATZ1 SHTN1 KCNA5 EGLN3 TUBG1 SLC15A4 KCTD5 SMARCAL1 WDFY2 TADA2B VAV3 SEC61G LEMD3 ARID3A SLC25A4 CRACDL CCDC50 VASH2 SLA2 RASA4B SPCS1 PLP2 KCNK1 CDC42SE1 MGST2 MANF MMP17 VLDLR LRRK1 PRPS2 BCL7A DTX2 HPS4 ROGDI OXR1 TXN DST CARD11 KAT2A MARCHF1 SPCS3 EEF2K IDH3A BAZ2B CGNL1 DSC3 ZBTB21 UGCG SLC20A1 TIGIT OPN3 MGMT JCHAIN SKAP2 NOD1 BASP1 NCOA3 CLEC4C MARCKSL1 VAMP8 SEPTIN1 ULK1 RAB15 MYO1E NLK FBXO31 CTSC UNC93B1 MPV17L2 SLC1A4 KLHL15 ATL2 VPS41 PLIN3 RUFY3 FAM53C GPR183 SLC7A1 AP1S2 ZNF331 TNRC6C RHBDD1 TMEM38A LDLRAD4 CHD9 ZNF711 FOSL2 SMAD3 FLNB IRF7 PTPRS EPHB1 PDE4D SRSF7 USP11 CERS6 CSGALNACT1 UNC119 SECISBP2 ST3GAL4 SERPINI1 TMEM229B BCL2L11 BMF STAT2 TMC4 ETV3 ETV6 TRIM26 L3MBTL3 GPX1 FMNL2 HERC5 TMEM170B PPP4R1 SFSWAP LITAF LTV1 RUBCNL KLF12 KIFC1 MREG SLC35E1 FES LY6D KDM4B CD4 SLC24A4 STRBP TOLLIP ERC1 RGS18 RIPOR2 RAB8A EIF4ENIF1 ARFGAP1 TGFBI FHL1 MYO6 RAB31 MSRB3 LHPP TARBP1 RBM17 B4GALT3 HDAC9 ING1 MRPS33 SERPINF1 BLNK NIPA2 RRBP1 CD83 TMEM184B PKIB ARID1B ATP8A1 SLC7A6 BRAT1 RNF11 ATF5 IL6R SNX18 CEP78 IRF2BP2 GADD45A MRPL21 LENG1 NSDHL F2RL1 FCRL5 DNAJB11 TP53I13 OGFRL1 GNA15 ANTXR2 GAB1 STAMBPL1 FOXRED1 ADGRG5 TMCC3 UBL3 CDH15 CFP NFX1 MPEG1 SNAP29 CYTH4 PDP1 PTEN DCLRE1C HIP1 TTC24 CDIP1 PLEKHO1 AMZ2 LPGAT1 BBX RHOC GTF2E2 ZNRF2 ARID5A SCN9A GZMB TP53I11 SENP2 VOPP1 CD55 ECE1 UBA5 FCGRT ASF1A TRIM38 GNB5 MZB1 SLAMF7 ZDHHC21 SLC35F3 GSN ERICH1 RPN2 RNASEH2B MICAL1 ACAT1 MEF2C CUX2 UBE2J1 HCST ST14 NUAK2 P2RY14 MAD2L2 IRF8 NRP1 MGME1 ECHDC1 ZBTB18 HPS6 ITM2C KCNE3 DYRK3 DERL3 KDM2B BLTP2 LSP1 SMIM5 CST7 PFKFB2 CXXC5 CCDC85B CBFA2T3 EMILIN2 PACSIN1 CNPY3 INPP4A NDRG1 CNP IRS2 IFT54 YPEL5 CYFIP2 TRAF4 SMPD2 COBLL1 RPS6KA4 ADSS1 CDK14 CDKN1C WDR41 SWAP70 FZD1 SLC35E2B SLC38A5 BTAF1 WNT10A PIAS4 TLR7 RAB27B MILR1 MMP25 DDX60 ZDHHC17 GRAMD1B JAML TBC1D9 TAF7 CLNK PLD4 MED26 MN1 RAP1GAP2 TLE5 LPCAT1 NKRF SLC46A3 DMD SFMBT2 CR1 SORL1 SELL COMMD10 PPP1R14A NFATC1 MGAT1 GLCE CHRNE CDK5R1 OGT GTF3A ZEB1 MAP2K6 SMARCA4 NIBAN3 ROBO2 PRPSAP2 CSF2RB KDM1A CUX1 PTMS CLCN5 IRF4 SULF2 BCL11A SLC44A2 RECQL5 SLC2A1 SNX25 RELT PEA15 ADA2 PANX1 FGD6 CD38 MTMR1 SEC63 ANKRD37 GEM GZF1 THOC7 TYROBP INF2 GAB2 DNAJB9 FKBP2 PIK3CG PMEPA1 SMIM14 CDCA7L ATP8B2 ATP13A2 DRAXIN RNASET2 POU2F2 PACC1 HHEX PI4KA CALCRL NGLY1 POLR3E PDIA6 LIG4 TMEM161A PDE1A ATP2B4 FBXW11 WDR47 SIRAL2 HRH2 PALLD GPR155 VARS2 THBD LYN KTI12 FBXO6 HYOU1 NGFR FLT3 DEF8 SDHB SELENOS CD2AP JMY PRMT9 CHML TEX2 NR4A3 CPEB2 PPP1R14B TBC1D16 SENP6 TOB1 FBXO25 TAMALIN NECTIN1 TBC1D8 STK24 CIB2 SINHCAF MTREX CPPED1 GAS6 APEX1 DBNL AP1S3 CBX6 HIVEP1 ERGIC1 NR4A2 XPNPEP1 TENT5C DDX20 SLC38A1 BCAS4 CREB3L2 SLC27A1 TNFSF8 ABHD15 TUBB6 RUNX2 FCHSD2 CCDC88A IL6ST TST PLAC8 FAM167A GPR171 SIGLEC14 INTS6 SSTR2 IFNAR2 NRP2 SGTA PROS1 EIF4A3 RFLNB IMPA2 REPIN1 SEC61B ZBTB33 HINT2 DCPS PLEKHD1 RNF126 MTHFD2 TFCP2 SEL1L3 PNOC PIMREG NPC1 MPRIP N4BP2L1 RETREG1 ADAM22 MGAT4A ADAM19 LTBP4 TMEM132A ATP2A3 CDKN2D FCRLA SUSD1 FMNL3 PHB1 CCNDBP1 ERP29 KLRF2 IGFBP7 AREG GMPPB PPM1J ARHGAP24 TNFSF13 IL18R1 NUP62 SLC30A5 CCDC186 ST6GALNAC4 HPS3 THEMIS2 PAQR6 NUCB2 LILRA4 PRKCB GRAMD4 PTCRA USP36 IRF2BPL SVIP DNTTIP2 LAG3 GORASP2 ALG2 MX1 LANCL2 SEMA7A SPECC1 LPAR6 ICOSLG ATP10A SETBP1 PAIP1 SIK1 GRN TNNI2 SUB1 ID3 MED13L CHPF TPM4 MFAP3L DCN CSF1R SLC7A5

Column: JEM_20230707_TableS5.xlsx-Treg-Treg
Genes (83): MLKL TRAF3 ZNF184 INPP5F ZCCHC14 ZC3H12D IPCEF1 PTGS1 ID3 POU2F2 PELI1 UTP25 CD9 FOXP3 TNFRSF4 EPHB6 TOX IL6ST TSPAN5 ZNF831 IL33R CA6 PDK1 RTKN2 IRAK3 CEBPA COPRS IKZF2 LTBP3 CTLA4 SNX9 CASP7 PHACTR2 HDAC9 IL1R1 IL12RB2 PHLDA1 IL2RA LMNA IRF6 TIGIT NCALD IKZF4 MTSS1 LGALS3 NDFIP2 DUSP4 HRH2 IL18R1 AHR PTTG1 CD101 GRK3 EFNB2 GIPC2 IL18RAP ENTPD1 SESN3 SEL1L3 GEM IRS2 TNFRSF18 SYNGR2 CGA RAB9A SDC4 AHI1 CD86 CTNNA1 DBNDD2 ACVR1 TNFRSF9 GRAMD2B GPC1 TIAM1 CD7 ICA1 IL1R2 GATA3 DNAJB4 ADCY3 RHBDD2 IL6R

Column: JEM_20230707_TableS5.xlsx-T1T17-T1T17
Genes (18): CCR6 COL5A3 PERP ITGA2 TNF LST1 IL23R CHD7 FURIN KDM5B ADAM12 ADAM19 RFLNB DAPK2 CD40LG DPP4 GLUL SOCS2

Column: JEM_20230707_TableS5.xlsx-Stem-like-Stem-like
Genes (21): ADSL TCF7 IRS2 TIAM1 IL6R CAMK4 CCR7 RTKN2 S1PR1 CCR4 PLK2 CXCR5 PECAM1 CR1 LEF1 ZBTB18 CYSLTR1 ARHGAP5 ZBTB10 SESN3 CR2

Column: JEM_20230707_TableS5.xlsx-Proliferating_T-Proliferating_T
Genes (366): RAD51C CCNA2 CENPU NUP155 DTYMK TRAPPC6A WDHD1 SFXN2 AHCY THOC6 SAMD1 TUBGCP4 CCNE2 CENPF MCM3 GMPPB IMPA2 RECQL MTA2 RFC5 EMC9 POLA2 PRR11 NDC80 MLH1 MMS22L ZNF93 ZW10 GINS2 PRC1 PCLAF EIF4EBP1 DDX11 AAAS CPTP ANP32E HMGB2 POLD3 CLSPN MCMBP GPSM2 ZNF367 SLC2A4RG AK2 ORC6 ECT2 KNL1 TUBG1 MPHOSPH9 NCAPG2 DCK UBL4A SPAG5 RACGAP1 ARHGAP11A POLR3K CDCA4 KIF15 HMMR BIRC5 LIG1 SKA2 DIAPH3 SKA3 HMGB3 ODF2 DDB2 FAM111A PAGR1 HIRIP3 SPC24 TMSB15B HAUS8 TACC3 AURKB NUF2 DTL NUP210 CCNF RRM1 KIF22 PKIG LSM3 KIF4A RAD18 MRPL35 ORC1 RECQL4 KIF14 POC1A SRSF1 SMS ZGRF1 LRRC42 LMNB1 DSCC1 FN3KRP DERA MRE11 PIDD1 E2F8 E2F1 LSM5 CENPT CHAF1A EXO1 CDCA3 TIPIN KIF20B ZWILCH CEP152 PTTG1 MZT1 LDAF1 CDCA8 SAE1 LSM2 SQLE BUB1B GTF3C5 BRIP1 KIF18A TFDP1 CDK4 ZWINT RANBP1 RNF157 TPRKB GART NCAPD3 MAD2L1 PPIL1 NEK2 TEX30 CKAP2 GLUL FDPS AURKA SLC1A4 HASPIN GMNN MCM10 POLE DUT NUP107 DLGAP5 KIFC1 FOXM1 MCM5 BCL2L12 SEPHS1 POLD2 MCM4 MIS18A CEP55 NCAPD2 CCP110 CKAP2L RRM2 HJURP PRDX3 FABP5 EZH2 CDK1 RPA2 SNRPA DNAJC9 PKMYT1 ASPM BUB1 GALM MASTL DSN1 YEATS4 CDKN2C ANLN PARP1 TK1 MXD3 SPC25 CPAP TRIOBP TCF19 NUDT1 SASS6 CDCA2 UBE2T BRCA1 RAD1 CDC6 TTK NSL1 NSD2 MELK NDC1 FAM111B AKIP1 CENPM MYBL2 ESCO2 CDCA7 NUSAP1 DHFR UHRF1 WDR90 PTGFRN DYNC2I2 RBL1 CENPH DONSON MIS18BP1 WDR76 FANCI CENPE POLA1 PLK4 ACAT2 PBK TICRR MCM6 RAD51 CCDC34 ATAD2 MTFR2 POLQ ATAD5 TRIM37 PPIF RBBP8 ERCC6L MTHFD1 CEP128 BRCA2 ASF1B LMNB2 SLC43A3 SGO2 SLC29A1 KNTC1 RANGAP1 FEN1 BDH1 CENPV IL2RA TRNAU1AP NT5DC2 GTSE1 DCLRE1A SUV39H1 TNFRSF8 TIMM21 GEN1 MCM8 NCAPH CCNE1 ZDHHC12 TRIP13 ARHGAP19 RAD50 STIL CASP2 CDC45 KIF23 DEK ACTL6A GINS1 CKAP5 UBR7 CFAP20 RCC2 PPIH INCENP SLCO4A1 CDT1 CBX5 KIF2C SLC27A2 MSH2 CMAS CENPO RNASEH2B MCM7 CHEK1 DNMT1 FANCG LIN54 SHCBP1 TPX2 BARD1 PRIM2 ITGB3BP TIMELESS RFC4 RAD54L CDCA5 SIVA1 ALYREF KIF18B DCTPP1 WEE1 FBXO5 CENPW UCK2 PHF19 ARHGEF39 HELLS SSRP1 CENPA SPDL1 CCNB1 E2F7 CDKN3 MKI67 ACYP1 RFC3 TTF2 ZNF672 NCAPG MCM2 CDC20 MSH6 CDC25A LIN9 CENPK TYMS PGP PLK1 CENPN RAD51AP1 NRM DCPS MGME1 CCNB2 RNASEH2A EPB41L2 EXOSC8 REEP4 TOP2A NCAPH2 MYB TMEM97 SMC2 NUP37 PSMD14 CDK2 CNTROB MAD2L2 KIF11 CKS1B NABP2 SGO1 DEPDC1 CEP85 SKA1 PRIM1 GINS3 RFC2 GEMIN2 CIP2A CIT SLC7A1 CHTF18 DCLRE1B BRI3BP STMN1 TUBB

Column: JEM_20230707_TableS5.xlsx-Non-cytotoxic_CD8-Non-cytotoxic_CD8
Genes (65): USP11 FAM43A DGKD SPRY2 B3GNT7 SLC40A1 PRR5L TMEM213 ITM2C RUFY3 MTSS1 NCALD THY1 TIMP1 APBA2 PDE8A CD8B LSR TENT5A ARMCX4 CCNJL CD200 YPEL4 IKZF2 PECAM1 SWAP70 AREG PTGDR CRTAM CTSW AKT3 ALDH2 XCL1 RTKN2 TMEM63A IGFBP2 HMGN3 FCRL6 IRS2 PDCD4 GAPDHS MYO6 SESN2 GZMM CD7 RGS2 KLRK1 ZNF331 BEX1 PRSS57 TCF7 BEX4 ABCB1 LEF1 TLE1 ID3 SPECC1 RASGEF1B ZBTB10 RNF130 VAV3 NAP1L5 SOX4 LAT2 PLK2

Column: JEM_20230707_TableS5.xlsx-Interferon_responding-Interferon_responding
Genes (52): RIGI IFI44 NT5C3A IFIT2 IRF7 IFIT3 TRIM14 DDX60L SP140L STAT2 PI4K2B TRIM25 TMEM140 ISG15 PARP9 IFIT5 SAMD9 DHX58 GBP2 HELZ2 MX2 HERC6 IFI44L XAF1 SP110 TNFSF13B TNK2 OAS2 RPL37 OAS3 CMPK2 OAS1 LGALS3BP RSAD2 DDX60 EPSTI1 DTX3L HSH2D SAMD9L IFI35 IFIT1 PML DAPP1 HERC5 EIF2AK2 OASL CMTR1 SPATS2L USP18 MX1 IFI27 IFIH1

Column: JEM_20230707_TableS5.xlsx-Cytotoxic_T_NK-Cytotoxic_T_NK
Genes (34): GNLY CCL5 CST7 GZMA RGS9 ZEB2 ITGAM CX3CR1 CRTAM IPCEF1 PLEK KLRK1 TYROBP LAT2 CLEC12A LITAF GZMH KLRF1 KLRC1 APBB2 THY1 EOMES KLRD1 TGFBR3 GZMK PRF1 PRR5L NKG7 PIK3AP1 MATK KLRG1 CD244 GZMM SLAMF6

Column: JEM_20230707_TableS7.xlsx-Cytotoxic_1-Cytotoxic_1
Genes (16): GPR183 BICDL1 CRTAM ITM2C HIVEP2 CD8A CDC14A LTB PAG1 GZMK ITGA6 CD96 CD28 CCR5 ETS2 EOMES

Column: JEM_20230707_TableS7.xlsx-Cytoxic_2-Cytotoxic_2
Genes (38): ITM2A SAMSN1 CD6 GPRIN3 GIMAP8 FCMR CD4 CD5 EPSTI1 LIMS1 ADAM23 CLDND1 NAB1 ST3GAL5 MAF ITGA6 LRIG1 TOB1 DENND2D CD2 GPR183 DUSP4 SPOCK2 SYNE2 BICDL1 CDKN1B LMNA CYTH1 DUSP16 CD28 CCR5 ICOS TLK1 N4BP1 ARID5B GZMK CTLA4 FGL2

Column: JEM_20230707_TableS7.xlsx-Cytotoxic_3-Cytotoxic_3
Genes (28): KLRD1 PIK3AP1 GNLY RHOC SYK GTF3C1 LAT2 NUCB2 METRNL CCL5 KLRC1 PRF1 HOPX CD7 PRSS57 KLRB1 GZMH HEG1 PTPN12 THY1 IRF2BPL TXK CD63 TYROBP MATK GZMA KLRF1 RGS9

Column: JEM_20230707_TableS7.xlsx-Cytotoxic_4-Cytotoxic_4
Genes (9): PIK3AP1 TIGIT IFI27 CRTAM KLRD1 CCL5 IKZF2 PRF1 GNLY

Column: JEM_20230707_TableS7.xlsx-Cytotoxic_5-Cytotoxic_5
Genes (11): GZMH RORA DHRS7 CLIC5 TTC3 RAP2B ZEB2 KLF3 CCL5 CD8A RAPGEF2

Column: JEM_20230707_TableS7.xlsx-Cytotoxic_6-Cytotoxic_6
Genes (26): GADD45A FKBP5 AP1S2 PITPNM1 DHRS7 CLIC5 KLF3 TGFBR3 ZEB2 RASGRP2 CAPG STK38 FGL2 TTC3 CD226 CD5 CD6 IL7R ARRDC2 LGALS1 CD4 SPN CLEC12A CX3CR1 RAP2B SLAMF1

Column: JEM_20230707_TableS7.xlsx-T1T17-like_Cytotoxic_7-T1T17-like_Cytotoxic_7
Genes (28): TFRC IL7R HNRNPLL COTL1 BHLHE40 DPP4 CD6 LTB DUSP16 EEIG1 ICOS SPOCK2 GLUL HIF1A CD2 TNFRSF25 TOB1 FURIN CD28 RORA RBPJ CD8A MFHAS1 PAG1 SATB1 NFKBIZ ITGA6 KCNA3

Column: JEM_20230707_TableS7.xlsx-Cytotoxic_T_NK-Cytotoxic_T_NK
Genes (19): GNLY SYTL2 PGGHG NKG7 CCND2 GZMB PTPN4 CD27 CST7 DNAJC1 CCL5 HCST LYST GZMK SYTL3 RIPOR2 GZMH ARHGAP9 CD84

Column: JEM_20230707_TableS7.xlsx-Interferon_responding-Interferon_responding
Genes (53): EPSTI1 TRANK1 SAMHD1 ISG20 DHX58 ZCCHC2 IRF7 RPL37 PARP14 ITGA6 IFIT1 HERC5 NUB1 TRIM14 IFIT3 DTX3L HERC6 NT5C3A PHF11 SLFN5 EIF2AK2 CNP MX1 SP140L IFI6 BST2 TRIM38 TRIM25 PARP9 DDX60 ZNF451 FGL2 OASL HELZ2 MX2 IFI27 IFIH1 DDX60L IFI35 TRIM22 SAMD9 IFIT2 SAMD9L LGALS3BP SP110 LAP3 ZNFX1 PI4K2B OAS3 OAS2 ISG15 APOL6 RIGI

Column: JEM_20230707_TableS7.xlsx-Non-cytotoxic_CD8-Non-cytotoxic_CD8
Genes (36): PITPNC1 JMY LEPROTL1 TCF7 LAT2 CD8A ZNF331 CD27 SSH2 PTP4A1 CAMK4 IKZF2 PDCD4 JADE2 CTSW BEX1 IRS2 ITM2C DUSP2 GNLY CD7 GPCPD1 THY1 UBASH3B NFKB1 PECAM1 RGS2 ISCA1 PDZD8 NR4A3 IRF2BP2 SLC25A36 AKT3 SS18L2 USP36 KIAA1671

Column: JEM_20230707_TableS7.xlsx-Proliferating_T-Proliferating_T
Genes (336): CNP PSMD8 NUSAP1 NUDC KIF15 PPP2R5D DSN1 PSMB6 DHX15 RBMX LAGE3 AHCYL1 ITGB1BP1 TMPO YWHAH NUP210 ATP5F1C ARL6IP1 IPO5 CLTA AK2 SRSF1 RABL6 RNF157 DHX9 PPP1CA BANF1 PRDX1 PRKDC FAM89B KHSRP KPNA3 MDH1 SPAG5 FDPS HTATSF1 PA2G4 SRRT NDUFV1 TCOF1 STIP1 LMNB1 HMGB2 DDX39A CASP8AP2 ZNF367 STARD7 RBX1 SMC4 CDK5RAP2 MTA2 UBALD2 UBE2S CKAP5 ASPM FBXO5 DNAJC9 CEP295 NANS ALYREF TK1 FUBP1 SMC3 MSH6 ATAD5 AKT1 MAPRE1 POLD3 PDZD11 CCNA2 KIF4A SNRPB RPA2 SLC20A1 CENPF FAM111A HAT1 NDUFA9 CCT7 SMC2 LSM3 SLC25A5 NDUFA12 ELOC CXCR3 NEDD8 ARPC5L CDCA5 MAD2L2 CDC25B TACC3 DCTPP1 PFKP KPNA2 KIF11 BCAT1 SMC6 RGS16 PIN1 PPM1G MCM3 CAND1 TPGS2 NUDT21 TMX1 ANXA5 RECQL KIF23 CSK ATXN2L CENPE DUT RBL1 RBM17 NCAPD2 POLE3 PKM SIVA1 MIS18BP1 HELLS DAD1 LAP3 USP1 POLE4 SHCBP1 ERH DAZAP1 CS HIRIP3 SNF8 ANP32B STOML2 BRCA2 VDAC2 DLGAP5 SUZ12 KMT5A NASP SAE1 PSMD13 PSMC1 PRELID1 SUPT16H KNL1 PSMA5 LSM2 ATAD2 VRK1 RIF1 FURIN EED WDHD1 MRPL9 CEP57 SRSF4 RRM2 MRPL13 IARS1 UGP2 MCM6 SNX5 CCT5 PGP PSMD14 C1QBP PRDX3 CLSPN JPT1 RAD50 LIN54 MEA1 ADAM19 RPA3 TOPBP1 KIFC1 PGD NDUFB7 RFC1 MYBL2 ELAVL1 PSMG1 MCM4 SMC1A XPO1 OSBPL11 NONO HCFC1 SLC2A4RG SERPINB1 DBF4 NCAPG CALM3 PCNT RBBP8 CIAO2A SRP9 NSMCE1 TOP2A CDK2 PSMB2 TYMS KNTC1 SNRPD3 CHAF1A PHF19 AIDA PRPF19 PSMC3 PSMA3 MRPS15 VDAC3 PSMA4 NELFE KIF22 PFKL ARHGAP11A BARD1 SRPK1 BRCA1 LSM7 NCAPH CPSF2 KIF20B GALM GLRX3 NCAPG2 CENPK HEBP2 MTHFD2 LBR FANCI KCTD20 PTPN7 RNASEH2B NSD2 GLUL MTHFD1 CHEK1 ATP5IF1 SDF2L1 POLA1 TXN2 PCLAF SNRPD2 CENPB TRIOBP MAZ SLBP TRAPPC1 ANAPC11 CENPM MKI67 CBX5 PSMD3 HDGF LRRC59 UCHL5 EZH2 CHCHD1 NCAPD3 STAG1 HINT2 ACAT2 TUBB MCMBP CBX3 PHB1 PSMC2 SYNE2 RBBP7 NDUFB6 LIG1 BIRC5 ANP32E RANGAP1 SSBP1 NCAPH2 YWHAE TFDP1 SF3B3 IDH2 TMEM109 HNRNPL UBA2 HDAC3 DNMT1 NNT NUF2 PSMD1 HAUS6 MRPS34 CKS2 ILF2 IMMT DAP3 CBFB RRM1 CDK1 GTSE1 TXN EFTUD2 SNRPE AKR1A1 EBNA1BP2 DNAJC21 AGPAT5 VPS29 PCNA RTN3 RCC2 PSIP1 PSMA1 MCM7 VPS35 PDS5B PARP1 TUFM SSRP1 ESD COPS3 FDFT1 BCAP29 MCM5 CNIH4 GMPS DEK TPX2 CLIC1 CTSB SNRPD1 STMN1 CAPRIN1 OXCT1 BUB3 CENPU RANBP1
